Gene lists read by software from the paper's tables and supplementary files (Rummagene). Names were converted to human gene symbols, whatever the organism studied; row order is not kept.

Genes (254): ABAT, ABCG1, ABTB1, ABTB2, ACSL1, ADAM19, ADAMTS5, ADGRE3, AFF2, AGRN, ALOX5AP, ANPEP, APOBEC3A, APOL6, AQP9, ATIC, ATP10A, ATP2A3, BASP1, BCL2A1, BLVRA, BRF1, BST2, C19orf25, CALHM2, CAMK2G, CCDC125, CCDC88B, CCL2, CCNG2, CDA, CDK14, CDK18, CDKN1A, CHD7, CLEC10A, CMPK2, CMTM2, CNP, CPED1, CRISPLD2, CRTC3, CSGALNACT1, CST7, CTSL, CXCL10, CXCR2, CXXC5, CYP27A1, DACH1, DDX60, DDX60L, DGAT2, DGKG, DHX58, DIP2A, DLEU7, DNMT3A, DNPH1, DOT1L, DPEP2, DTNA, DTNB, DTX3L, EEPD1, EHD1, EIF2AK2, EPHB2, EPS8, EPSTI1, ETS1, ETV7, EXOC3L1, FABP5, FAM107B, FANCL, FCAR, FCGR3A, FPR3, FSCN1, FSTL3, GAS6, GBP1, GBP4, GBP5, GMPR, GNG2, HAL, HEG1, HELZ2, HERC5, HERC6, HESX1, HLA-DPA1, HLA-DPB1, HLA-DQA1, HLA-DQA2, HLA-DRA, HLCS, ID2, IFI16, IFI35, IFIH1, IFIT2, IFIT5, IFITM1, IFITM3, IGF1R, IL1R2, IL4R, INPP5A, IPCEF1, IRF7, ISG20, ITGB5, ITGB7, ITPRIP, JUP, KLF12, KLHDC7B, KLHL36, LAP3, LGALS3BP, LIMK2, LIN7A, LIPA, LMNA, LOXHD1, LPAR1, LPAR2, LTB4R, MAP2K7, MAP4K4, MAPK8IP3, MARCKS, MAST3, MBOAT2, MCEMP1, MED26, METTL22, MINK1, MMP25, MS4A4A, MSR1, MT1E, MT2A, MTARC1, MTMR3, MTMR4, NACC2, NAMPT, NDEL1, NEXN, NICOL1, NINJ2, NIT2, NLE1, NLRP12, NR6A1, OASL, P2RX1, PADI2, PADI4, PARP12, PARP14, PARP3, PARP9, PCNX1, PDLIM7, PFKFB4, PGS1, PI4K2B, PLAC8, PLEKHG3, PLSCR1, PML, PNPT1, PPA1, PPM1K, PRAM1, PROK2, PTK2, PTPN7, RAE1, RBP7, RCN3, RFLNB, RFX2, RGL1, RGS2, RIGI, RILPL1, RNASE1, RNASE2, RNF144A, RNF213, RRP12, S100A8, S100P, SAMD4A, SAMD9, SAMD9L, SAP25, SASH1, SDSL, SEPTIN5, SERPING1, SEZ6L, SFXN5, SH3PXD2B, SIGLEC1, SLC11A1, SLC19A1, SLC25A37, SLC2A3, SLC44A2, SLC6A6, SLFN5, SORBS3, SORL1, SPATS2L, SSB, STAT2, STEAP4, SULT1B1, SVIL, TDRD9, TECPR2, TENM1, TESC, TLR7, TMEM123, TMEM154, TNFRSF10C, TOM1L2, TP53I11, TPST1, TRIM14, TRIM22, TRIM5, TRPM4, UBE2L6, ULK1, USP20, VNN2, VSTM1, WLS, XAF1, ZBP1, ZBTB16, ZCCHC2, ZHX2, ZNF496, ZRANB1
Column: Data_Sheet_1.xlsx-Transferred_genes-gene

Genes (66): ABTB2, ATP10A, CCL2, CMPK2, CXCL10, DDX60, DHX58, DTNA, EIF2AK2, EPHB2, EPSTI1, ETV7, FPR3, GBP1, GBP4, GMPR, HEG1, HELZ2, HERC5, HERC6, HESX1, HLA-DQA1, IFI35, IFI44, IFI44L, IFI6, IFIT1, IFIT2, IFIT3, IFIT5, IFITM1, IFITM3, IRF7, ISG15, ITGB5, JUP, KLF12, KLHDC7B, LAP3, LY6E, MSR1, MX1, MX2, NEXN, OAS1, OAS2, OAS3, OASL, PARP14, PARP9, PNPT1, PPM1K, RGL1, RIGI, RNASE1, RSAD2, SAMD4A, SAMD9, SAMD9L, SASH1, SERPING1, SIGLEC1, SORBS3, SPATS2L, USP18, XAF1
Column: Supplementary_file_1.pdf-4-Gene

Genes (68): AGRN, APOBEC3A, APOL6, ATIC, BLVRA, BST2, CALHM2, CDK18, CDKN1A, CLEC10A, CNP, CTSL, CXXC5, DDX60L, DNPH1, DTX3L, EPS8, EXOC3L1, FABP5, FANCL, FCGR3A, FSCN1, GAS6, GBP5, HLA-DPA1, HLA-DPB1, HLA-DQA2, HLCS, IFIH1, ISG20, ITGB7, LGALS3BP, LIPA, LMNA, MARCKS, MS4A4A, MT1E, MT2A, NIT2, NLE1, PARP12, PARP3, PI4K2B, PLAC8, PLSCR1, PML, PPA1, PTK2, RNASE2, RNF144A, RNF213, SDSL, SEPTIN5, SEZ6L, SH3PXD2B, SLFN5, SSB, STAT1, STAT2, TMEM123, TRIM14, TRIM22, TRIM5, TRPM4, UBE2L6, ZBP1, ZCCHC2, ZNF496
Column: Supplementary_file_1.pdf-5-Gene

Genes (75): ABCE1, ABI3, ADAR, AFF3, ARL4C, ATF5, CALCRL, CALR, CAMK2D, CBR1, CCR2, CD2AP, CD40, CHCHD4, CLECL1, CMTR1, COA1, CPED1, CUL1, DIPK1A, EEF2, EPB41L3, F13A1, HLA-DMA, HLA-DQB1, HLA-DRA, HLA-DRB1, HLA-DRB5, HNRNPA1, HSPA8, HSPE1, ID2, IFI16, ITGA4, KIAA1958, LDLR, LGALS2, LGALS9, LILRB4, MARCO, MOV10, MTMR11, NFIX, NME1, NPM1, PEBP1, PHF11, PID1, PRLR, PSME2, RAPH1, RHOC, RPL10A, RPL3, RPS18, RPS6, RTN4IP1, RTP4, SCO2, SHFL, SLC18B1, SP110, SPATA20, SPINT2, TAP1, TAP2, TENT5A, TNFSF10, TNNT1, TOR1B, TRIM34, TSPAN3, TUBB1, WARS2, ZC3HAV1
Column: Supplementary_file_1.pdf-6-Gene_TLR7

Genes (72): AHCY, AKR1B1, APEX1, APOL1, ATP5F1B, BLMH, BTN3A3, CACNA2D4, CCDC50, CCR1, CD300C, CD74, CREBL2, DDIT4, DDOST, DRAP1, EEF1A1, EEF1B2, EIF3F, ENG, FBXO6, GP9, ICAM2, IDH2, IFT74, IL1RN, IRF9, ITSN1, LDHB, LPAR6, MAFB, MRPL40, MTSS1, MYOF, NAPA, NDUFA8, NHSL1, NMI, PABPC4, PATL1, PDIA6, PNO1, PPIA, PRDX2, PSMA3, PSMB9, RAB13, RNF5, RPL15, RPL36A, RPL37A, RPL4, RPLP0, RPS2, RTCB, SLC1A3, SLC25A5, SLC25A6, SMIM30, SP140, SPRED1, SRSF8, TBC1D12, TCF4, TGFBI, TNFSF13B, TRIM25, TUBA1B, TYMP, WARS1, ZNF124, ZNF782
Column: Supplementary_file_1.pdf-7-Gene

Genes (71): APOBEC3C, APOBEC3G, ARF6, BAG1, C1QBP, CAMK1, CAPN2, CASP4, CCT6A, CCT7, CD14, CD163, CHMP5, CNDP2, CREG1, CRELD2, CYC1, EIF5A, EPRS1, ERAP2, GBP2, GCH1, GCNT1, GNB4, GPI, GTF3C6, HLA-A, HLA-DMB, HSH2D, HSP90AB1, IMPDH2, JAK2, LDHA, LY86, LYSMD2, MARVELD1, NCOA7, NME2, NOP53, NRG1, PARP10, PEPD, PSMA5, PSMB8, PYURF, RPL23A, RPL35, RPS25, RPS27, RPS29, RPS4X, RPS5, RRAS, SHISA5, SLC35A4, SNRPF, ST3GAL5, STAC3, STOM, STOML2, TDRD7, TIAM1, TMEM268, TPT1, TRAPPC6A, TUBB6, UNC93B1, VRK2, YIF1A, ZNG1B, ZNRF2
Column: Supplementary_file_1.pdf-8-Gene_RPL27A

Genes (73): ACTG1, ADA2, ANKFY1, ANXA2, APPL1, ARL4A, ATP5F1A, ATP8B4, BANF1, BTF3, CASP1, CD81, CIMAP1B, CRTAP, CSF1R, DOCK10, DUS1L, EEF1G, EID1, EIF2A, EIF3D, EIF3E, EIF3L, EVL, FBL, GHITM, GIMAP4, GPBAR1, GRN, HSP90AA1, HSP90B1, IMMP2L, IRF2, MDFIC, MRPS7, MS4A4E, MYD88, NASP, NUB1, PCGF5, PDK4, PEA15, PPIB, PRKAR2B, PSMA4, PSMA6, PSMB10, PSMG2, RACK1, RBM3, RNH1, RPL13, RPL27, RPL38, RPL5, RPS16, RPSA, SAT1, SDHD, SECTM1, SFT2D2, SLC12A7, SLC25A39, SP100, SPARC, SRM, SRSF7, TLE5, UCP2, VAMP5, XRN1, YBX1, ZFP36
Column: Supplementary_file_1.pdf-9-Gene

Genes (76): ANP32B, AP1S2, ATP13A1, ATP5MC3, ATP5PO, ATP6V1F, CCT8, CD48, CD63, CD99, CFL1, COMT, CPVL, CTSZ, DYNLT1, EIF2S3, EIF3I, EIF4A1, EIF4A2, EIF4B, EIF4H, ERH, ESD, FCGR1A, FGL2, FMN1, GADD45B, GSTK1, HLA-B, HMOX1, HNRNPA0, HNRNPR, HSPA1A, LAIR1, MCUB, MYDGF, MYL12A, NDUFA12, NHP2, NONO, NPC2, NUP62, OXA1L, P2RY13, PCBP1, PLD3, PRDX1, PRKCA, PSMA2, RAN, RBCK1, RPL10, RPL17, RPL18A, RPL26, RPS20, RPS23, RSL1D1, SAMHD1, SAP18, SCIMP, SF3A1, SLC25A3, SLC7A7, SNRPE, TOMM20, TRAM1, TUFM, UBE2S, UBXN1, UQCRC2, UTRN, VDAC3, VIM, ZNF706, ZNFX1
Column: Supplementary_file_1.pdf-10-Gene_CITED2

Genes (74): ADISSP, AFF1, AHR, ALDOA, ARHGDIB, ATG3, ATP5F1C, CANX, CAPG, CD52, CD68, CHCHD10, CLTA, COX6C, COXFA4, CRIP1, CTSB, DNAJA1, DUSP6, EIF3G, EIF3H, EIF3M, ERP29, FYB1, GAPDH, GDI2, GIMAP1, HADHA, HINT1, HLA-C, HNRNPF, HNRNPK, IGSF6, ITGB2, KCTD12, LAMTOR2, LMO2, LYZ, MAF1, NACA, NAGK, NAP1L1, NCOA4, NDUFS7, NUCKS1, PARK7, PDIA3, PHB2, PLEKHO1, POMP, PRKCE, PSAP, PSMB2, PSMB6, PSME1, RBBP6, RPL13A, RPL14, RPL29, RPL31, RPL6, RPL7A, RPL9, RPS12, RPS19, RPS3, RPS9, S100A10, SCLT1, SERPINA1, UQCRFS1, VPS35, YBX3, ZFP36L2
Column: Supplementary_file_1.pdf-11-Gene

Genes (76): ACTB, AHNAK, B2M, BRK1, CALM1, CARD16, CFP, CLIC1, COX5A, COX7C, CSDE1, CST3, CYBB, DDX5, EDF1, EEF1D, EIF1, FCN1, FLNA, FTH1, FTL, GSTP1, HBB, HLA-E, IFI30, JUNB, LAPTM5, LCP2, LGALS1, LYN, MARCHF1, MSN, MYL12B, NRP2, PABPC1, PFN1, PTPRC, RPL11, RPL12, RPL18, RPL19, RPL21, RPL22, RPL23, RPL24, RPL32, RPL35A, RPL36, RPL39, RPL41, RPL8, RPS11, RPS13, RPS14, RPS15, RPS15A, RPS17, RPS21, RPS24, RPS27A, RPS3A, RPS7, RPS8, RPUSD2, SERF2, SRGN, TAGLN2, TMA7, TMBIM6, TMSB10, TMSB4X, UBA52, VAMP8, ZEB2, ZNF385A, ZYX
Column: Supplementary_file_1.pdf-12-Gene_RPL37

Genes (73): ACAP2, ADGRE5, AGFG1, AGTRAP, AKAP13, AKAP9, ANKRD44, ARAP1, ARHGAP15, ARHGEF1, ATXN1, BAZ2B, BLOC1S1, CAB39, CCNY, CELF2, COP1, CREBBP, CTSD, CYRIB, DDX17, DISC1, DMXL2, DOCK2, EHBP1L1, ERGIC1, FKBP5, FMNL1, GAS7, GCA, GMFG, GRK2, GRK3, HK3, IL17RA, IQGAP1, JAML, KDM2A, LRMDA, LRRFIP1, LST1, LYST, MAPK1, MED13L, MRTFA, MT-ATP6, MT-ND3, MT-ND5, MYL6, MYO1G, NCF1, OST4, PGLS, PIAS1, PICALM, PRKCB, PTPRE, RIN3, RNASEK, ROCK1, RPS26, S100A4, SEC62, SGK3, SP3, TAOK3, TBC1D22A, TBCA, TNFAIP2, TSC22D3, TSPO, TTC7A, UBL5
Column: Supplementary_file_1.pdf-13-Gene

Genes (76): AGTPBP1, AKNA, ARL15, ATP2B1, BABAM2, BRAF, CCDC69, CORO7, CPQ, CYTH1, CYTH4, DNM2, ELF2, FBXW7, FGD4, FNDC3B, FNIP1, FYN, GAB2, GPATCH8, H2AZ1, ICAM3, ITGAM, JARID2, LAMTOR4, LENG8, LRRK2, MAML3, MARK2, MEGF9, MICU1, MON2, MPP7, MT-CO1, NDUFA3, NFAM1, NUMB, OSCAR, PHF20, PIK3R5, PKN2, PLCB1, PLCB2, PLXDC2, POU2F2, PPP6R3, RBM47, RBM6, RC3H1, RCOR1, RCSD1, RIPOR2, S100A6, SEMA4D, SH3KBP1, SIK3, SLC12A6, SLC43A2, SNRNP70, STAT6, STIM1, STK10, STK17B, SULT1A1, TGFBR2, TMTC2, TNRC6B, TRAPPC9, TRIOBP, UBXN11, UQCR11, USP32, USP4, ZBED11, ZFAND3, ZNF609
Column: Supplementary_file_1.pdf-14-Gene_SNX29

Genes (73): ADAM8, AGO2, ARGLU1, ARHGAP24, ARHGAP45, ARID3A, ASGR2, ATG16L2, ATG7, ATP5F1E, CCNL2, CD55, CELF1, CMIP, COLGALT1, CPD, CYP1B1, DENND10, DGKD, ENTPD1, FBXO42, FOXO3, FOXP1, GATAD2A, HDAC4, HGS, HRH2, INPP5D, KDM6A, KIF13A, KLHL18, KPNA6, LSM6, MAP2K3, MAP3K3, MBP, MSRB1, MT-CO3, MT-ND1, MT-ND4, MYO15B, NFAT5, NLRP1, P2RY8, PARP8, PAXBP1, PLAUR, PLBD1, PPP2R5A, PYGL, RASSF3, RELB, RNF144B, SEC14L1, SIPA1L1, SIPA1L3, SLC22A15, SMARCD3, SOD2, SPAG9, SPECC1, STAG1, STAT5B, STK40, TBC1D8, TCIRG1, TLE4, TMCC1, TOM1, TREM1, UBAP1, UBE4B, VAV1
Column: Supplementary_file_1.pdf-15-Gene

Genes (73): ABHD3, AGO4, ANKRD13D, ARHGAP26, ARHGAP4, ARRDC1, ATP11A, BCL6, C5AR1, CD93, CSF2RA, CTBP2, CUX1, DENND3, DYSF, ELL, ELOB, ERICH1, FOSL2, FOXO1, HDAC7, ITGAX, KLF7, KPNA1, LUC7L3, MAPK14, MED15, MGRN1, MPHOSPH8, MT-ND4L, MYO1F, NBPF19, NDE1, NFATC3, NIN, PPM1B, PPM1F, PPP2R2D, PPP6R2, PREX1, PRKAG2, PSTPIP1, QSOX1, R3HDM2, RAB11FIP1, RAF1, RASGRP2, RBM5, RETN, RNF145, RPS6KA3, RSBN1L, RTN3, SMG6, SSH2, ST3GAL1, STXBP2, SULF2, SYNE3, TANGO2, TBL1X, TCF25, TLE3, TMEM91, TRAF3, TTLL3, TXNRD2, TYK2, VMP1, WDR37, YPEL3, ZNF407, ZNF516
Column: Supplementary_file_1.pdf-16-Gene_IRAK3

Genes (74): ABCA7, ABHD5, ACTN1, ANKRD11, AP3S2, ARHGEF18, ARID4A, ATP2B4, ATP6V0A1, B4GALT1, CAMKK2, CARD8, CDC42EP3, CHST11, CKLF, CLASRP, CPEB4, CREB5, CWC25, CYFIP2, DEF8, DOCK5, DUS2, EPB41, EPDR1, EXTL3, FRY, GAPT, GLT1D1, HIF1A, HYCC2, IGF2R, KDM4B, KIAA0319L, KLHL2, LPCAT1, MAN2A2, MT-CO2, MT-CYB, MT-ND2, MYO9B, PACS1, PER1, PHF21A, PHKG2, PITPNC1, PLCL1, PLXNC1, PPARD, PPP3CA, PTPRJ, RAB27A, RABGEF1, RAP1GAP2, RELL1, RFX1, RLF, RNF24, S100A12, S100Z, SH3GL1, SH3TC1, SLC16A6, SLC25A29, SLC2A6, SLC49A4, SMG5, SNW1, SOS2, SRPK2, ST6GALNAC3, TSHZ3, USP48, VPS9D1
Column: Supplementary_file_1.pdf-17-Gene

Genes (67): ABAT, ACSL1, ANO10, ASAP1, ATG9A, BCL2A1, BRF1, C19orf25, CARHSP1, CCNG2, CDA, CDK14, CRISPLD2, CRTC3, CSF3R, DGKG, DIP2A, DNMT3A, DOT1L, DPEP2, EPHB6, FCAR, FGD3, IL2RG, IL4R, INPP5A, IPCEF1, IRS2, KDM5B, KLHL36, LRCH4, MAP2K7, MAP4K4, MAPK8IP3, MAST3, MCTP2, METTL22, MINK1, MTARC1, MTMR3, NACC2, NAMPT, NBEAL2, NDEL1, NEDD9, NICOL1, PCNX1, PFKFB4, PGS1, PRAM1, RAE1, RNF149, S100A8, SEMA3C, SFXN5, SLC19A1, SLC24A4, SLC6A6, SLC9D1, SLCO3A1, SORL1, TESC, TMEM71, VNN2, WLS, ZBTB16, ZNF438
Column: Supplementary_file_1.pdf-18-Gene_SLC8B1

Genes (64): ABTB1, ADAM19, ADGRE3, ANPEP, AQP9, ATP2A3, BASP1, CAMK2G, CCDC125, CCDC88B, CSGALNACT1, CXCR2, CYP27A1, DACH1, DGAT2, DLEU7, DTNB, EEPD1, EHD1, FAM107B, FSTL3, GNG2, IGF1R, IL1R2, ITPRIP, LIMK2, LIN7A, LPAR1, LPAR2, LTB4R, MBOAT2, MCEMP1, MED26, MTMR4, NINJ2, NLRP12, NR6A1, P2RX1, PADI2, PDLIM7, PTPN7, RBP7, RCN3, RFX2, RGS2, RRP12, SAP25, SLC11A1, SLC25A37, SLC2A3, SLC44A2, STEAP4, SULT1B1, SVIL, TDRD9, TECPR2, TMEM154, TOM1L2, TP53I11, ULK1, USP20, VSTM1, ZHX2, ZRANB1
Column: Supplementary_file_1.pdf-19-Gene

Genes (19): ABCG1, ADAMTS5, AFF2, ALOX5AP, CHD7, CMTM2, CST7, ETS1, HAL, LOXHD1, MMP25, PADI4, PLEKHG3, PROK2, RFLNB, RILPL1, S100P, TENM1, TPST1
Column: Supplementary_file_1.pdf-20-Gene_TNFRSF10C

Paper: PMC13756037
